Paper: PMC7767238
Source: Rummagene, which extracts columns of genes from supplementary tables. Genes are given as human symbols even where the study used another organism, and not in the table's order.

Column: genes-11-01526.nxml--Name
Caption: lentiviruses were obtained from a MISSION® shRNA Library purchased from Sigma (Burlington, MA, USA) (**Table A3**)  shRNA lentiviruses obtained from a MISSION® shRNA LibraryRPL26RPL4RPL8RPS9SNRPCFAM76BHMGB3
Genes (7): FAM76B HMGB3 RPL26 RPL4 RPL8 RPS9 SNRPC
